Gene lists read by software from the paper's tables and supplementary files (Rummagene). Names were converted to human gene symbols, whatever the organism studied; row order is not kept.

Genes (18): BBS9 C12orf57 C2 C3 C4A C5 C6 C7 C9 CD82 CKLF NUCLEOLIN PLAC8 POLR3F POLR3G POLR3H SUPT20H TBL1XR1
Column: 13071_2021_Article_4662.nxml--Unnamed_0
Caption: From the 44**6**  Distribution and frequency of triple-target genotype combinationsC1C2C3C4C5C6C7C8C9C10C11C12C13C14C15C16C17C18C19C20C21C22C23C24C25C26C27C28C29C30C31C32C33C34

Paper: PMC7981990
